Paper: PMC5586053
Gene lists read by software from the paper's tables and supplementary files (Rummagene). Names were converted to human gene symbols, whatever the organism studied; row order is not kept.

Column: 12885_2017_3620_MOESM1_ESM.docx-3-GENE
Genes (38): FBXW7 BCOR ABL1 ZRSR2 CBL CALR CBLB KDM6A ETV6 CBLC SRSF2 SF3B1 RAD21 CEBPA GATA1 TP53 CDKN2A ASXL1 NOTCH1 JAK2 NPM1 IKZF1 BRAF SMC1A EZH2 PDGFRA PHF6 SMC3 PTEN PTPN11 RUNX1 STAG2 BCORL1 U2AF1 ATRX KRAS CUX1 CSF3R

Column: 12885_2017_3620_MOESM1_ESM.docx-6-Unnamed_1
Genes (42): ITIH3 AQP8 MRGPRX4 ANO3 LRRC55 GRM1 SFTPA1 GPR151 DGKI UNC5B NR2F1 AVPR1A TRMT61A FBXO40 TTR RFPL3 DYNLL2 IDO1 HSPB6 PRDM13 ZBTB7C SIPA1L1 RIMBP3C WDR74 SPANXB1 PRLH PRR20B PCDH12 NKG7 ATG5 PABIR3 CFHR1 OBP2B ZNF132 TTLL13 HCRTR1 BOK SEMG2 IER2 KRTAP12-3 CCNE2 OR12D2

Column: 12885_2017_3620_MOESM1_ESM.docx-6-Unnamed_2
Genes (48): GALR2 PAPPA AGBL3 JAKMIP3 GPR153 CALML3 AFP RAET1L GNG12 RSPH9 LRRC37A3 KRT3 C1QL4 KLK1 MAGEB6 TMCO5A TAF7L FBXL15 IL36A ASPNAT SIRT6 CGREF1 ITIH4 YKT6 ABCB11 VRK2 AVPR1B DCP1B VWC2 VWDE PSMA8 DYNLRB1 DIS3L2 PPIP5K2 KRT33B EFR3B PCDHA11 ZNF132 ONECUT1 KIF18B ZNF354A IDO1 UTP23 OR4F16 TAS2R50 ANO3 MYL2 EME2

Column: 12885_2017_3620_MOESM1_ESM.docx-6-Unnamed_3
Genes (84): ARRDC4 XTBD1 KCNH6 CRACDL KRABD3 HOXA3 DDX51 SHLD2 FKBP14 LMOD3 CLEC4D APOBEC3H HSD17B11 CYP4F3 BLZF1 FBXO8 COL17A1 CEP19 H2AC20 HARBI1 PXYLP1 RUMY2 ARAP3 CFAP97 CLIP2 HEMGN NIPSNAP2 DEF8 EID2B ZC2HC1A KPNA5 CYREN CCAR2 HNRNPU ATP2A2 ACOT2 CLCA1 FAR2 DNASE1L3 HOXA4 GRIK2 KLLN FBN2 GNB4 CSF3R HOXA5 HEATR6 TCAF1 CLEC5A FCGR3A ELANE C1orf210 LMO4 ARL16 ABCB1 EXO5 PABIR2 HP DRC11 MINDY1 FAM222A AGAP3 CFAP74 ADISSP LCOR ABRAXAS1 GRIPAP1 CDC14A AFMID FCAR ADRA2C GUCD1 COA8 FOXP1 FMC1 BPI HYPK FAM110A METTL21A AARSD1 CHRNA5 BIRC3 TRMO FUT6

Column: 12885_2017_3620_MOESM1_ESM.docx-6-Unnamed_4
Genes (83): HYPK HOXA5 FUT6 CRACDL KRABD3 LMO4 HP ABRAXAS1 ADISSP ELANE DRC11 CSF3R CLCA1 FBXO8 BLZF1 AARSD1 KPNA5 HNRNPU ARL16 KCNH6 GNB4 HARBI1 MINDY1 COA8 FBN2 ATP2A2 ADRA2C DEF8 ACOT2 ARRDC4 DDX51 SHLD2 BPI AGAP3 METTL21A HOXA4 ABCB1 FCAR GUCD1 ARAP3 CLIP2 FMC1 LMOD3 CEP19 HSD17B11 APOBEC3H CFAP74 EXO5 LCOR FOXP1 KLLN XTBD1 HOXA3 GRIPAP1 NIPSNAP2 CHRNA5 CLEC5A CYP4F3 FCGR3A COL17A1 CLEC4D GRIK2 DNASE1L3 C1orf210 HEMGN PABIR2 CDC14A BIRC3 CYREN FAM222A TRMO EID2B CCAR2 ZC2HC1A CFAP97 AFMID H2AC20 HEATR6 FKBP14 RUMY2 FAR2 FAM110A TCAF1

Column: 12885_2017_3620_MOESM1_ESM.docx-6-Unnamed_5
Genes (94): RGL4 PI3 TPRG1L SNRPB SMC4 STOM LRRFIP1 TCN1 MBTD1 RPL30 RNASE4 PCBP2 TACSTD2 PLS3 PGLYRP1 ZNF562 TDRD1 THOC1 ZNF549 SLC25A51 PAWR NCOA3 ST7 MED28 MAP2K3 NME3 OR2G3 TRIM54 XPO1 XKR6 TRIM13 PHKB MTARC1 MCHR2 MAGT1 MBD2 QRFPR ZMAT3 OLR1 SEMA3E ZNF860 ZNF577 XRCC2 OLFM4 SNX1 TAF8 SPRYD3 PPID RBKS SPIN2B MYO3B PHAX SDHAF2 ERAP2 MAPK14 SLC26A8 MRFAP1L1 MCF2L2 SMC6 TDP1 MDGA1 SHROOM4 NLRX1 PRIM2 MYCT1 NDUFV3 ZNF701 MRPS15 RBM15 NUP188 ZNF14 TP53BP2 ZNF69 NDUFV2 UBL4A SNCA SEH1L PBX3 PATE2 SLC20A1 ZNF394 THADA TMEM17 RSPH10B TNFSF15 PIAS2 SNRNP70 KMT5B MYCBP2 QPCT MRPL39 ZNF483 MRPL52 WRN
